Paper: PMC6235669
Gene lists read by software from the paper's tables and supplementary files (Rummagene). Names were converted to human gene symbols, whatever the organism studied; row order is not kept.

Column: mmc2.xlsx-Table_S1A-_gene_list-ensembl
Caption: forming a pluripotency gene network centered on both NANOG and POU5F1 (POU5F3 in chicken) (**Table S1**)  Table S1. List of 76 Genes Commonly Expressed in the Reprogrammed Analyzed Clones and in Pluripotent Chicken Stem Cells (cESCs, BCs, and PGCs), and Downregulated DDDDDDD Genes (in CEFs), as Starting Material for the Reprogramming
Genes (71): ABLIM1, AGRN, ATP1B1, ATP2B1, ATP8B1, BCL11A, BLNK, CD24, CDH1, CFC1B, CLDN1, DNMT3B, DPYS, EDARADD, EOMES, EPAS1, EPCAM, EPHA1, ERBB3, ESRP2, F11R, FGF12, FOXA2, GDF1, GDPD5, GJB1, GJB6, GPR39, JARID2, KIT, LCT, LRRC73, LY6E, MAL2, MAPK11, MCF2L, MPZL3, MUC2, NANOG, NHERF1, OCLN, PIP5K1B, PIWIL1, PMEL, POU3F1, PPIF, RAP1GAP2, RBP5, RNF152, SALL1, SALL4, SCNN1A, SEMA4D, SLBP, SLC34A2, SORD, SOSTDC1, SOX17, SPTSSB, SSX2IP, ST6GALNAC5, STRBP, SYPL1, SYTL1, TERT, TMOD1, TRIM71, TSPAN1, TSPAN13, VTN, ZDHHC23

Column: mmc4.xlsx-Table_S3A_-List_of_genes-ensembl
Caption: low levels in the reprogrammed clones compared with their expression in chicken stem cells (**Table S3**)  Table S3. List of 150 Genes that Were Not Expressed in the Reprogrammed Analyzed Clones Compared with Pluripotent Chicken Stem Cells (cESCs, BCs, and PGCs)
Genes (135): AANAT, ACE, ADCYAP1R1, ADGRG6, ADSL, AGTR1, AMPH, APELA, APOD, ARG2, ATP12A, ATP13A4, B3GAT2, BRCA1, CALML3, CBLN2, CBLN4, CDH10, CDH20, CDX4, CHRNA1, CHRNA4, CHTF18, CMTM8, CNR1, CNRIP1, CNTN2, CNTNAP5, COL14A1, COL22A1, CPM, CRMP1, CYGB, DEPDC1B, DMRTB1, DNMT3A, EDNRB, EFNB2, ELAVL4, ELOVL3, ENHO, ENTPD3, EPHA5, ERBB4, FDFT1, FEN1, FGF1, FGFR3, FLT4, FOXD3, FOXJ1, FSTL4, GHRH, GMNN, GNAI1, GNAT1, GNAT2, GNRHR, GPR149, GPR160, HOXB1, HPD, IL17RD, IL1B, IMMP2L, KANK1, KCNA2, KCNA3, KLHL14, LIN28A, LPAR6, LRIG3, MAP6, MARCHF1, MBD3, MCM5, MID1, MMP9, MST1, MYL3, NCAN, NEFM, NFASC, NMB, NPY2R, NRTN, NRXN1, NSG1, OGDHL, PADI1, PCDH19, POPDC3, PRTG, RAB19, RAC2, RAG2, RBPMS2, RGS4, RGS6, RTKN2, S100A9, SALL3, SCG3, SCIN, SDR42E2, SEMA6B, SFN, SLAMF8, SLIT1, SMIM5, SNCA, SOX14, SOX2, SP8, ST6GALNAC2, ST8SIA2, STXBP3, TBX6, TEN1, TFRC, THPO, TMEM121, TMEM38A, TMPO, TNFSF13B, TNNC2, TNNI3, TNNT2, TP53I11, TP63, TPH1, TRAF5, TUBB3, WNT11, ZAR1L

Column: mmc3.xlsx-Table_S2A-_Gene_list-ensembl
Caption: to cESCs instead of cESCs, BCs, and PGCs as the basis for the comparison (**Table S2**)  Table S2. List of 148 Genes Expressed in the Reprogrammed Analyzed Clones and in cESCs as the Only Example of Pluripotent Cells
Genes (134): ABHD17C, ABLIM1, ADA, AGRN, ANK3, APCDD1, AREG, ARHGAP26, ARID3B, ATP1A2, ATP1B1, ATP2A3, ATP2B1, ATP8B1, BCKDHB, BCL11A, BLNK, BMP5, CD24, CD3E, CDH1, CDX2, CFC1B, CHD7, CITED2, CKMT1A, CLDN1, CLDN3, COL17A1, DNMT3B, DPYS, DRAXIN, EDARADD, ELOVL7, EOMES, EPAS1, EPB41, EPCAM, EPHA1, ERBB3, ESRP2, ESRRG, F11R, FGF12, FGG, FOXA2, FUT9, GALNT6, GATA4, GDF1, GDPD5, GJB1, GJB2, GJB6, GLCCI1, GPR39, HES4, IL6R, JARID2, KCNG2, KIT, KRT19, LCT, LRRC73, LY6E, MAL2, MAP7, MAPK11, MCF2L, MGAT4C, MKRN3, MPZL2, MPZL3, MUC2, NANOG, NHERF1, OCLN, ORC2, PARD6B, PCDH1, PGLYRP2, PIP5K1B, PIWIL1, PLCXD1, PLEKHA2, PMEL, PPAT, PPIF, PTPN6, RAB32, RAP1GAP2, RBP5, RGS3, RNF152, SALL1, SALL4, SCNN1A, SEMA4D, SIGIRR, SLBP, SLC31A1, SLC34A2, SORD, SOSTDC1, SOX17, SP5, SPINK5, SPTSSB, SSX2IP, ST6GALNAC5, STK10, STRA6, STRBP, SUCLG2, SULT1C3, SYPL1, SYTL1, TEC, TERT, TF, TFDP2, TGM4, TJP2, TMEM70, TMOD1, TRIM71, TSPAN1, TSPAN13, UGT8, VTN, WNT3A, WNT8A, ZDHHC23, ZNF800
